Gene lists read by software from the paper's tables and supplementary files (Rummagene). Names were converted to human gene symbols, whatever the organism studied; row order is not kept.

Genes (9): BBS9 C12orf57 C3 C4A C5 C6 C7 C9 SUPT20H
Column: JGRD-127-0-s002.docx-0-; JGRD-127-0-s003.xlsx-Description_Cruises-
Caption: al., 2019, the only individual species reported in the majority of field measurement (Tables **S1**)  Supporting Information S1  Click here for additional data file

Paper: PMC9286534
